Paper: PMC11871282 (part 7 of 14)
Source: Rummagene, which extracts columns of genes from supplementary tables. Genes are given as human symbols even where the study used another organism, and not in the table's order.

Column: 12672_2025_1989_MOESM2_ESM.xlsx-Upregulated_Microaaray-GSE89076
Genes (2107): SH2D6, ESR2, PHLPP2, IL6R, MS4A12, GNG3, IGSF9, BHLHE41, RHOF, NRG4, CD33, CD38, PPP1R12B, LRRC19, DSEL, TSGA10IP, LPAR1, ANKRD35, TRIM58, BEND4, C11orf86, DHDDS, MYBPC1, SGCD, TJP3, ZIK1, H2AC6, LTB, CFAP74, ACACB, TSHZ3, SCRG1, CFP, GCG, CPAMD8, PEX26, RASSF5, UGT2A3, PPP1R14A, MARVELD3, PJA2, ITIH3, TENT5C, TSPAN11, TAS2R39, KCNAB1, LHFPL4, AKR1B15, SMPDL3A, MGLL, TMOD1, OGN, SEMA3D, ARHGEF6, LOXL4, IL2, MSRB3, KRT24, CORO2B, VLDLR, CALML4, PLCE1, ABCB1, ISX, NEFM, CHST5, SLC51A, GABRB3, DQX1, SYNPO, ABCA6, TBC1D10C, TOX, CPT2, RPGRIP1, CAPN6, CPLX3, LAMA1, SLC18A2, PRAMEF12, C1orf162, B3GNT6, RAPH1, COL4A4, MGP, FOXD3, UGP2, TSPYL5, OTOP2, ITM2C, BAALC, HOXC4, DPYSL5, IL11RA, GAL3ST1, TINCR, FIGN, PALM, RNF125, MEF2C, CYTH4, ABO, MOCS1, SLC23A3, CHP2, STYK1, CLEC10A, DPP6, SERPINA3, DSPP, CMBL, RAB30, PLCD3, SULT4A1, LRRN4CL, RAB42, AHCYL2, SLC35F1, TTR, KLRF1, MORN5, FRMD3, FRMD4B, GSKIP, MYO15B, CPXM2, HCST, NLN, BCL2, SLAMF6, ARHGAP30, PZP, CHL1, PDGFRA, TMEM236, HS3ST6, TMPRSS11F, CAPN5, DACT3, PYGO1, DCLK1, AR, FRMD1, ADGRB3, SLC2A13, PLN, STPG1, CLIC6, SPON1, MDFIC, CD14, ADRB1, ADGRV1, MFAP4, AADACL2, SUSD6, SLC7A14, MOGAT2, RNF150, PLA2G12B, CLIC5, PTPRCAP, SETBP1, ZNF415, HTR4, ARHGEF37, CCNYL1, CCDC69, CCL21, DNER, HBD, GZMA, FAM78A, ADRA2A, MRGPRF, ANK2, SMAD7, CHMP1B, DHRS9, ENPP1, BST1, CEACAM7, CCBE1, OR4Q3, PYGM, RDX, CCL11, CD53, DNAI4, HERC3, BMP5, APBB1IP, DEFB1, AOX1, FEV, NHSL1, BDH2, GP2, GCNT2, ACAP1, LAMB4, SOCS2, CTSE, GGTA1, SLC4A10, EBF1, MRTFB, APOBR, RBM20, TAFA4, TAS2R19, SEMA4G, GPX3, KIF5A, MAS1, PRDX6, BTK, MAF, TRPC1, LAMA2, CD79B, LCN6, BCAS1, SLC16A9, DSCAML1, FKBP1B, ANKRD62, CIMIP6, ERN2, OR6C76, PBOV1, ABHD3, PLCD1, LYL1, NLGN1, ZNF575, CHRFAM7A, BACH2, PPP1R14C, DNASE1L3, ADAMTS1, TNFRSF13C, PARM1, PLA2G5, NXPE4, RASAL3, GPR18, GNGT2, NRAP, ALKAL2, HIVEP3, COXFA4L3, UGT2B7, CTSW, KRT20, GPC5, IP6K3, MIER1, RDH5, SRL, CAND2, PHYHD1, PDE7B, TIFAB, TXLNB, DUSP21, ACADS, HPGD, GRID1, NR1H4, UQCRB, SLC46A3, IL18RAP, ACADM, CFAP54, FXYD1, ABCC8, RSPO3, LHX4, SGSM2, OR52E2, NTN1, EPB41L3, LEP, VPREB3, MS4A2, SH2D1A, SYNGR1, MXI1, MS4A6A, GPLD1, PLAC9, PXMP2, ANKRD65, CES3, ADCY9, PIP5K1B, SNTG2, SLC9A2, PDLIM2, CD247, SCN3B, TBX10, SFXN1, SCARA5, MUSTN1, CLRN3, LRRN3, CDHR2, PIGZ, APOBEC3A, MZB1, GSTA5, CCDC178, LMO1, SLC6A8, ATP8A1, TSPAN32, A1CF, RGS7BP, ABHD17C, TMEM61, CCDC144A, LRRTM1, TMEM120A, SNAI3, PPP2CB, MSR1, REEP2, EEF1A2, HSD17B11, CLGN, GABRA3, CTNND2, MAOB, CBX6, CDC14A, SCNN1B, CNTN2, GAB3, CNTFR, KRT222, RIMS4, APOBEC3B, MIA2, AKAP19, C16orf89, PDE4DIP, CLCN2, TSC22D3, UGT2B10, EVI2B, PVRIG, MGAT4A, GPA33, TXNIP, FECH, SMR3A, SLC35D1, PER3, SLC26A3, TOX2, GAMT, CELA3B, FAM8A1, VSTM4, MCOLN2, MAPK10, LYVE1, SLAMF1, TBC1D9, CCR2, B4GALNT1, C7, CMKLR1, VSIG2, GRIK3, TAX1BP3, RETSAT, ANKRD31, MPC1, LILRB1, PKDCC, STBD1, ZNF671, HLA-DOA, PDE3A, GIMAP1, DCX, KCNB1, GPR171, TMEFF2, VDR, NTRK3, CD160, DES, INSM1, ST6GALNAC1, JAML, HOXD3, HOXD1, RBM47, SELENBP1, ZNF831, COLEC12, VIPR1, APC, IGLL5, HSD17B2, CDA, FGD4, NPY1R, IL22RA2, UCHL1, SIGLEC8, ZNF655, OLFM1, ZFHX4, SMIM10, FGL2, ST6GALNAC6, GPC6, ARHGEF25, HRCT1, CFL2, RHOH, AGTR1, PARVG, CADM3, LGI4, SLC5A7, TOM1L2, ANTXR2, IRAG2, CD40LG, SCNN1G, CYP2C18, OR4D6, RAB44, GAS7, SCARA3, SFRP2, CHAD, CELA3A, MEIS1, PAPSS2, BDH1, RBMS3, DORIP1, PLS1, DHRS11, CD300A, ATOH1, VSIR, MYLK, CYP27C1, SLAMF7, MESP1, OR7G1, HHIP, SSX3, KLF6, KIF19, ADH1B, GPRC5C, P2RY14, MT1X, FOXO1, KRT12, PLA2G2A, SH2D1B, SLC27A6, CCN5, BTNL3, ZFP82, CTDSP2, CACNA1A, PACSIN1, RBKS, FLNB, IL1R2, SCUBE1, TNFRSF13B, CD48, MUC5B, HEPACAM2, CCL5, OR14I1, CHRDL1, B3GALT4, FAM43A, DMRTA1, MAPK6, PDGFA, PKD2L1, MYBPC2, GMFG, MYO16, TMEM156, GLRA2, PRICKLE1, CLIP3, LRRK2, KIF1A, TRIM10, ATP8B2, TMEM37, POLD4, UGT1A6, NAPSA, FBN2, KIR2DL5A, HSPB7, CP, KCNF1, TCN2, PRRT2, HOMER2, SLC9B1, ZNF536, PINK1, BMP6, IFIT1, F13A1, GYPC, FBLN2, PCDH20, AMPD1, TUSC3, MOB3B, MAPK3, ATOH8, TF, SMPD3, APBA2, PDE8A, EPHX2, NIBAN1, CHST6, C1QTNF3, EBI3, S100B, BDKRB2, ZNF880, CA4, SMCHD1, OSBPL6, ST18, LY86, C1QA, PHGR1, PTGS1, UXT, FZD8, SI, PPIH, RTN1, CD36, ADAMDEC1, CD163, SP140, MT1H, VWC2, CXCL14, CNGA1, CD209, OR9Q1, NAT2, TNFSF10, RILP, DDX60, EFHC2, BEST2, RAB6B, PLIN1, FCRL5, MT1M, GPR78, DNAJC28, PLEKHG4B, VSX1, ARRDC4, PCLO, HBB, CCL13, ZER1, CAMK2N1, DOCK10, ROR1, HPSE, PATL2, EDN3, OTUD7A, PLIN4, SH2D7, ETHE1, CRAT, ST8SIA5, CCNG2, KLRK1, LGSN, GOLGA7B, PLCL2, LRRC14B, IKZF1, CX3CR1, MT2A, ZZEF1, HSPB3, ZG16, ZBTB7B, ZDBF2, FOLR2, VAPA, ESPN, CD8A, RAB7B, BANK1, CYS1, NEXN, SLC25A23, MEP1A, SASH3, CLXN, FRMD6, SYNC, FABP2, SIGLEC1, SQOR, IL10RB, ZNF439, TTC38, GDPD5, CYP4F12, COL6A2, DIRAS1, GCNT3, BNC2, GSN, SDCBP2, SCNN1A, TENT5A, TTC28, CCL28, PER1, MPEG1, PCSK6, P2RY8, AKR1C8, MYO1A, STAP2, PAMR1, LAG3, FGF7, PPP2R3A, RAVER2, HDC, SMPD1, PLXNC1, KLF9, LY6G5C, POU2AF1, GFRA1, CACNB2, DRGX, CCR10, KRTAP13-1, CHRNA1, ATP6V1G2, MEP1B, LCP1, PDCD6IP, TIAM1, CNNM2, IRF4, HPGDS, CPED1, GUCA2A, LRRC75A, SPTB, PIK3C2G, PCDH11X, ISG20, GPRASP1, TLX2, NXPE3, ADCYAP1, RCSD1, KIF16B, PADI2, GIMAP5, ABCA5, CRACD, PSD3, RHOU, FLI1, CLEC2B, FER1L6, SLC37A2, CPT1A, GSTM2, MIDEAS, SYNE1, RFX6, BTD, SLC30A10, SOWAHB, FOXA1, NAAA, TRAT1, KLK3, ABCB11, CLMP, NOL4, B3GALT1, MATK, SLC23A1, BOC, LIN28B, CFD, ERBB4, B2M, RIPOR2, SCN5A, ARHGAP9, SYT4, SLC44A4, BEX1, GAREM2, RARRES2, ABI3BP, WSCD2, TANC2, ENTPD5, RGL4, CYP4Z1, GHR, PLCG2, GLTP, TMCC2, B3GNT7, ALPI, TMEM151B, FGF2, FMO5, VIP, CDKL1, APOE, SPOCK3, ANPEP, UTS2B, NDRG1, CLDN11, FRZB, ECM2, GNA11, DEMA1, CYP2D6, ETFDH, AGFG2, DPT, PRKAA2, RIMS2, NR2E3, KIAA0408, ANGPTL1, OR51V1, FCER1A, FAM135B, EPB41L5, FAXC, KIT, ADA2, TMEM45B, KLHL34, HLA-DPB1, TTLL6, GUCA2B, GPR161, CD52, ITM2A, ST6GAL2, ZFYVE28, GNAO1, CIPC, CD27, APOB, SIGLEC10, SPARCL1, DPF3, AKT3, CD28, SGK2, ETFBKMT, CLNK, GALNT15, PRDM16, NXPE2, SYTL4, HSPB2, MYOT, CLEC17A, EVI2A, RERGL, NELL1, KIRREL3, BIN2, KRT14, SLC31A2, ITGA8, COL14A1, TCF21, KCNV2, CCNJL, SPIB, CPEB1, FBLIM1, LDHD, RELL1, NHERF4, RIOK3, NEU4, SESN2, CNTNAP3, MXD1, TMEM171, GIMAP8, ECE2, NSG2, MICU3, SLC20A2, FAHD1, ZBTB16, CMA1, KCTD12, MTMR11, LOC728392, CD72, KNG1, STON1, THEMIS, FDCSP, KLF2, SLITRK6, CCDC68, FXYD3, ARSA, AGMO, SLC8A1, NR3C1, SNX29, SRRM5, THBS4, CLDN8, PDE10A, FSIP1, SCIMP, PAQR5, RASGRP2, OASL, ANGPTL7, SLIT2, STAT4, MDGA1, USP2, SAG, BCL2L11, RIC3, CES2, DUSP26, TSPAN7, ACOX1, HTR1F, CASP7, FAM161B, ADAM18, KLRC4, KLF8, PDGFD, UGT2B11, TGFA, ANGPTL6, PDE6B, FILIP1, FCRL4, SERPINA5, MMRN1, ACOT4, FCRLA, SLC39A5, DOCK2, ASB5, CDK14, BMP3, CRTAM, LAPTM5, PIGR, MYPN, LRRC31, CD1C, PIRT, CIDEC, SHTN1, SSPN, PTX3, TP53TG3, TWIST2, ECRG4, CR2, TSPAN1, CDH10, PFKFB2, SLC22A23, AKR1C4, ZFPM2, GNA13, MS4A8, GJB7, OCEL1, FGFBP1, SLC30A4, LAX1, SRPX, EYA2, KY, CFHR3, HSD17B6, SLC5A11, SLC22A4, MFAP5, NUGGC, TBKBP1, PCSK5, RNF112, CNTN1, ACSM1, ACVR1C, ATOSA, SPHKAP, CLEC9A, SLC8A3, SERINC2, KCNN3, MAP1B, DRD5, RELN, KANK4, PPP1R14D, KRABD1, ARHGAP42, TMIE, PHACTR1, SLC7A2, HTR2A, RIMKLA, XKR4, RETREG1, AICDA, ADGRG2, IGF1, SULT1A4, CFLAR, CSF1R, APPL2, MYOM1, ATCAY, ZMAT1, DHRS7C, IMPA1, HTR3E, MRC1, EPHA3, WDFY4, SLC3A1, NAALADL1, FAM151A, GULP1, TAS2R13, CACNA1B, KLB, MYOC, WASF3, TLE4, UBQLNL, GAREM1, CAMP, FCGBP, DUSP5, PTPRH, CD4, TMEM253, ATP1A2, GLDC, LGALS3, GCSAM, DPP10, CDH2, PDE1A, CDHR5, PPARGC1A, PHYKPL, ADGRD1, IL6ST, PDLIM3, AGR3, C1orf115, TFCP2L1, PLP1, KIAA1671, KCNA3, ARHGEF18, MT1A, CEP85L, CCL14, EPB41L4B, KCNK10, TMPRSS2, NAP1L2, JAM3, CREB3L3, DISP2, ACSM5, MPPE1, C1QTNF7, HSD11B2, NTRK2, NLGN4X, CLU, KLF12, EIF4E3, CACFD1, PROM2, GTSF1, MYO5A, HPCA, PCOLCE2, OR4N2, MADCAM1, KIF13B, PNLIPRP2, TPSAB1, CYP3A4, FASLG, EGLN3, TCP11L1, ANKRD40CL, SULT1A2, LDLRAD2, STAR, SCIN, HLA-DQA1, FABP4, DDR2, TMEM63C, FABP1, ITGA4, OTOP3, NEFL, P2RX1, DYRK2, CXCL13, SCN7A, COL13A1, PDZK1, TRANK1, KRT1, DEFB109B, TCEA3, SLIT3, SLC4A4, PTPN21, RGS2, KIR2DL4, SPECC1, PPP2R2B, PRKAR2B, SGCE, HLA-DQA2, ENHO, C6, NPTX1, KIF5C, FRRS1, FBLN5, TRIM36, NIBAN3, CYP2C9, CRLF1, MATN2, FAM162A, AKR1B1, PLEKHH2, SLC38A4, ACAA1, KCNIP4, SNAP91, MS4A4A, PDE4D, A1BG, NOVA1, SYNM, SSTR2, ATP2A3, JAKMIP2, GPT, FMO4, SVEP1, CRYAB, GPNMB, DNMT3A, NHERF1, P2RX7, F2RL1, COL19A1, RSPH9, PATE2, CTSG, IL2RG, NELL2, PGM1, HMOX1, GLIPR2, UGT1A8, TENM2, CHGB, THRB, SORBS2, SPART, BHMT2, MTCL3, LUZP2, GBA3, NPR3, STAP1, NBEA, SLC14A1, SNCA, PGR, TMEM35A, HBG1, GIMAP7, GPM6B, APC2, GBP3, FCRL3, FUCA1, FBXO32, EVL, FXYD6, ARNT2, C1QTNF9, C1QC, SLC44A2, CLCA1, C17orf78, EFEMP1, PPP1R36, CYTIP, TP53I3, TMEM108, MITF, PLAAT4, ENPP3, SLC60A1, ADAM23, ADRB2, FAM107B, ZSCAN18, HPSE2, SEMA3E, ADTRP, FPGT-TNNI3K, SMIM5, CLEC4G, CPNE4, C2CD2L, ADGRG7, SLC2A5, RIMKLB, SLC15A1, CD177, ANGPT1, CPQ, TMEM200A, PDE2A, NEUROD1, FRMPD4, SLC36A1, BCHE, GNG2, ITPKA, OR6Y1, SHD, AFF3, CNGA3, SIPA1L2, ADORA2A, AHRR, MGAM, UQCR10, LCN15, SLC1A1, LEAP2, CLMN, LRRC1, GALNT16, ATP6V0D2, TTN, CEACAM1, CRISPLD2, MIER3, GHRL, FCER2, KCNMB2, GSTA2, A2M, EFS, NR3C2, TUB, BCL2L10, SELENOP, NEXMIF, NCKAP1L, NRG2, MS4A7, ACTRT1, NPPC, C14orf180, ORAI3, ADAP2, NFASC, SEMA3G, TMCC3, GDF1, PTPRR, PRKCB, MEIS2, NEFH, SCGB2A1, ACSM6, SLC26A2, HAPLN1, GABRA2, ITGB7, BEX4, SOX6, STMN2, TESK2, GRAMD2B, CCL19, TMEM100, ALPP, SVOPL, CD19, LTF, PLAT, JAKMIP3, C8G, NDN, HSD3B2, STARD9, SLC28A2, MUC4, CCL15, CCL8, NEK10, KCNJ18, SLC9A3, SAMD9, SLC35G1, GATM, EXD1, ARL14, PTCRA, LMO3, UNC5C, RYR3, STAG3, SOX10, DRD3, KCTD9, ZC3H12C, NPY2R, TBPL2, ARHGAP20, ACTG2, ZNF43, IKZF3, PTN, APBA1, ADH1A, NAP1L3, P3H2, PIK3CG, CA2, DGKA, SPOCK2, EDN2, PABPC5, GCGR, BDKRB1, PRICKLE2, VPS35L, DUSP1, CNTN3, GPER1, TAGAP, DENND2C, REP15, CCDC80, FOXF1, TM6SF2, GDA, RSAD2, CHRNA3, CLDN23, SDIM1, NEDD4L, CGN, CLIP4, RFK, CAPN9, G6PC1, GPR155, PDE9A, GPR15LG, ZNF793, MAP4K1, SUGCT, ZNF563, BFSP2, PTPRS, MT1E, NDRG4, KCNG1, BEST4, PRPH, RORA, ARHGAP28, CD3D, H1-2, CD300LF, CA12, CIDEB, SMIM14, RHOC, PLCD4, STAB2, APOD, TDRD1, MALL, PRKG2, NEURL1B, NMUR1, DEFB130A, FST, HSPA2, PEG10, KCNJ12, TMIGD1, PCK1, CLEC19A, NCR3, ENTPD8, ERLN, LRRC7, TLR10, CTSD, SULT1B1, PTH1R, AKAP7, BTBD3, HCLS1, CNR1, CNNM4, SLC24A4, HBA2, SIAE, AKR1B10, HSD3B1, JCHAIN, LDOC1, NFATC1, CAPN13, TFEC, SCG2, FSIP2, GRIN2A, CAVIN2, AKAP12, RAB4B, ECI2, SRI, SLC6A9, CD96, PEX11A, MT1F, FCRL2, FETUB, ARHGAP24, CTSF, ATG4D, DAO, CA13, CADM1, MYOCD, C1QTNF12, SPINK2, CYP1A2, SNX24, GAPT, CNR2, FGFR2, MAP6, PITPNM3, GPR15, SOX5, KCNK12, CECR2, ASAP3, UST, KLRC3, FCGR2B, PAQR8, CGRRF1, NTS, CACHD1, GGT6, BARX2, ACSF2, CTNNA3, FYB1, SPPL2A, PTGR2, PKIB, BLK, ENTPD3, LARGE1, SLITRK4, NGB, ITK, OTC, CMTM5, UNC5B, P2RY13, C1QL1, CLDN7, FKBP5, NWD2, SLC25A42, LRP10, GDNF, SSBP2, CWH43, LOC400499, SHE, C1QB, EIF4G3, SERPINA9, KCNMA1, RBFOX3, NAT8, SAMD13, HGD, GLI3, MT1B, DNAAF9, NGFR, IL10RA, PIEZO2, EFHD1, CERS1, RBP5, HVCN1, ZNF519, DENND5B, PHOX2B, GLP2R, KLRC1, CRACR2A, VIPR2, TTC24, KRT71, HHLA2, SLCO4C1, ZNF821, SYTL2, PDE5A, DLG2, TPSD1, NPY, MYO1G, KCNA5, SECTM1, RYR1, CES1, TSPAN3, DCN, KCNK2, CD69, HSPB8, ACAT1, GDPD3, PACSIN2, EML1, SLC25A20, CCDC13, ZNF304, RBPMS2, RECK, MS4A1, KIR2DS2, LINGO2, TST, ADHFE1, PTCHD1, TIPE2, FEZ1, ANKRD12, MUC2, SLC10A5, SEMA6A, LITAF, EPHA10, VSTM2A, ADAMTSL3, GRAMD1C, OSBPL1A, P2RX4, SHISA3, ACAA2, NCF1, CKB, TNFRSF17, SERPING1, VEPH1, TMEM140, PAPLN, EDNRB, VSIG4, BMP8B, SHISAL1, MAOA, ACKR1, ARHGAP25, JPH4, AQP8, BMX, RBFOX1, CITED2, KCTD8, GRIA2, CALM1, FCRL1, SULT6B1, HMGCS2, FADS6, LRRC66, SFRP1, HS3ST5, C14orf132, ALAS2, CAMK4, SV2B, KAT2B, SLITRK3, JAM2, PRIMA1, CNN1, GPD1L, KCNK5, CHODL, TTC22, STOX2, VEGFD, FBLN1, ATP1B2, KHDRBS2, HEXIM1, SCGB1D1, SLC51B, FBXL7, TCEAL7, PTGDR, TNS1, TMT1A, SCPEP1, KBTBD12, ATP2B1, MACIR, C1QTNF4, VILL, LIFR, CBFA2T3, MGAT4C, TMPRSS6, ADRA1B, LIPC, TONSL, MAN1C1, CCDC8, PID1, POPDC2, ARHGAP15, COX7A1, SPEG, SLC49A3, MS4A10, STK17B, ASTN1, DTX1, MAL, STON1-GTF2A1L, RSPO2, KCNE2, CBLN2, FAM162B, SST, PLPP1, BTNL8, CHI3L2, MAPT, PLPP3, CDH19, RGS9, SLC9A1, TMEM127, RAB33A, ENPP2, LVRN, PTGDR2, KLRB1, PPP1R3C, CCR9, ABCB5, ATP8B1, CNRIP1, NIPAL1, EMP3, SLC17A4, FFAR4, TAC1, GPR183, C2orf72, P2RY1, INCA1, GPAT2, CCR7, KIAA0513, CD180, ABCA8, ENTREP2, PNOC, ANKRD33B, RHEX, LY9, MT1G, FGFR1, STAB1, SGCA, P2RY2, CPA3, RET, INA, RAB37, AKR1C3, CALB2, MICAL2, GNAI1, RAB39B, PAG1, CD3G, GPR37L1, PTGDS, TRAF3IP3, MINDY1, S1PR4, KLRG1, SSC5D, CFH, NLRP7, DPPA3, SLCO6A1, EMP1, GLOD5, CADM2, PDE6A, SFMBT2, RUNDC3B, DAAM2, IGSF10, TLR7, SYNPO2, MAP2, PKNOX2, SALL1, LRRC4C, HAVCR1, DCDC1, FAS, SOSTDC1, DPYD, LGI1, AKR1C1, CYP3A7, KCNJ16, FLT3, BMP2, CDIP1, PELI2, MPPED2, KRTAP13-2, SORCS1, LIPH, GRIA4, CR1, HMGCLL1, KCNG3, IGLL1, FMN2, MTM1, ST6GALNAC3, TMEM130, ANKRD36, RCAN2, PPARD, AQP12A, HAND2, NT5DC4, PLSCR4, HACD4, CRHBP, CA7, TMEM273, METRNL, NPAS3, TINAG, HRK, ETNK1, NR5A2, VAT1L, BEND5, LRRN2, ADCY5, OPN3, IQCN, PIK3CD, AQP7, TENT5B, SOCS6, ASPA, SIRT6, PLXNA2, AHNAK, COL21A1, ZEB2, B3GNT8, TRPM6, RGS13, EPHB6, MMP28, OLFML3, TRPA1, TLCD2, TDP2, RAB27A, CHGA, ENDOD1, RMDN2, WNT5B, MARCO, CXCL12, PRKACB, CASQ1, TUBAL3, PDXK, ERBIN, XDH, RTL5, FAM229B, CD86, SPTLC3, IGFBP6, LRRC3B, CYTL1, ENTREP1, INSYN2A, VPS4B, AQP11, VIT, JAZF1, CPNE5, PI16, ZNF135, CCDC102B, CLCA4, GPM6A, SLC9A9, TCL1A, TMEM255A, PNMA1, IGSF3, PTGIS, FGF9, VGLL3, NSG1, TDRD10, HLA-DOB, ASB2, FLVCR2, SCGB1D2, ANO5, ADAMTSL1, SGK1, TARP, RNF180, SEMA6D, NLGN4Y, RAB3B, PTGER4, LMOD1, CILP, AIF1L, GFRA2, ARHGAP44, GZMK, PGA3, SIT1, BSG, NRXN1, OAF, LGR4, PLOD2, TUBB2B, DACT2, CASD1, LRRC9, SLC5A10, PKHD1L1, MYO5B, MAGI2, RHBDL2, KBTBD11, CELF4, ADORA3, CACNA2D1, C3, CDC50B, TAFA2, AP3S2, CLEC2D, EDIL3, TMEM54, FOXF2, CA1, RGMA, NACAD, MPI, HMBOX1, P2RY12, CDKN1A, CLEC3B, C19orf33, PDZRN4, UPP1, OR10K1, DMRTC1, ETNPPL, SNX22, SPINK5, FCGRT, TASL, TLR3, PDK4, CCL23, KLHL6, IFNA7, VPREB1, ELAVL4, SLA2, CBX7, PIANP, PLAAT2, LGALS2, SIDT1, TP53INP2, RCAN1, PGM5, FGFR3, ABCG2, ATP13A4, SLC6A19, AOC3, JPH2, COL4A6, LSP1, NXPE1, COL4A5, TP53INP1, LILRB5, WIPF1, LGALS4, EPHA7, ST8SIA1, NLRP4, SVOP, SLC16A1, LPA, ATP8B4, C1orf210, TMED6, PM20D1, MAPK4, OMD, NCAM1, MPDZ, ATG4A, GSTM5, GNG7, P2RX5, SSTR1, RASSF2, LIMA1, CHRNA7, ZYG11A, FBXO17, CPA6, EPB41L4A, PNMA8A, CXCR5, SCGN, SPMIP4, GIMAP4, B3GALT5, MAMDC2, DNAAF6, FAT2, CYBRD1, DSC2, PGCKA1, CAV1, YIF1B, FAM107A, CRYBA2, TMTC1, CASQ2, C16orf54, MISP, BRINP3, MB, CBS, CDKN2B, CPB1, ITGAL, GIMAP6, RGS22, CAPN2, SLC41A2, NRP1, ARPC5, ECE1, ASPG, TMEM59, CD163L1, KCTD4, KLF4, STMN4, NAT1, RAB9B, SYN2, PLAC8, ADAMTS17, SLC10A4, ADIPOQ, XCL1, HLF, BTLA, CCDC9B, KCNIP3, ZNF540, AXDND1, ATP6V0D1, NRG1, MAST2, CDH18, PEG3, ACVRL1, ADGRL3, PTPRZ1, STRADB, RUNX1T1, AKAP9, HYCC2, PTP4A1, COLGALT2, SLC25A34, ZBTB7C, PNPLA7, PRELP, GPR34, FNBP1, GAP43, TIMD4, PDCD4, CD37, PANK3, PMP2, SCUBE2, GASK1A, MEI1, RADIL, CD2, ASXL3, ARMCX1, COL23A1, GLDN, ZNF750, TEX11, FMO2, ANKRD30A, SLCO2A1, SLC22A5, FAM180B, GAB1, CLIC2, ZNF454, MAP4, FOXP2, PCSK2, GRIK2, ITLN1, NKD2, SCN9A, CPNE8, IL16, SOWAHA, B4GALNT2, IL18, SLC20A1, AVPI1, PTPRC, TNXB, TMEM229A, ENPP6, DOCK8, GREM2, RNASEL, RAB6D, PMM1, HIGD1A, MINAR2, SCN4B, DPEP2, RIPK3, CDO1, PTK2B, ANK3, ITGA10, INSL5, PDXP, CAPZB, HDAC9, MYH6, RBM24, RNF152, FAM43B, DENND2A, CPEB3, POSTN, CYP1B1, BCAR3, CRABP1, ADH1C, RGS18, PLCXD3, RASL12, CYP4B1, CD22, SGCG, ANKRD18B, B3GALT2, LONRF2, CPTP, SPEF2, NLRC3, LOC100652777, CCNDBP1, GDPD2, LAMC3, SCN2B, ADH6, GPRIN2, UGDH, GFI1, MYH11, MYZAP, PODN, MUC12, CA10, CLDN5, TLCD4, SALL2, PLA2G10, STXBP5L, SPECC1L, WSCD1, CEACAM4

Column: 12672_2025_1989_MOESM2_ESM.xlsx-Upregulated_Microaaray-GSE110224
Genes (1661): CSGALNACT2, DCAF13, PI3, WDR18, BLVRA, FBXO5, UGGT1, EXOSC3, UTP20, PPM1N, EIF5B, ADGRG1, INTS13, PRR5-ARHGAP8, NUP37, PLEK2, DDX39A, FANCI, WDR74, RRP1B, JUN, SLC25A21, MSH6, MRPL4, PDE10A, MCM10, GBP1, ISG15, PA2G4, PLEKHG4, SLN, SYTL1, EPHA1, CHAF1A, KIF4A, SLC1A3, SCLY, ADAMTS6, PSMD14, S100PBP, TEAD4, XPO5, XAF1, MRTO4, UBASH3B, ALCAM, BMP4, NUDCD1, CDK6, TCF3, IL13RA2, ITGBL1, TWIST1, TGIF1, SSX2IP, CXCL8, SKA3, TYMS, SOCS1, NEIL3, TXNRD3, DDIAS, VCAN, BCL2L12, ZC3HAV1L, HSP90B1, GNPNAT1, DGAT2, SPP1, HM13, MX2, LOXL1, GLA, ECE2, SHISA2, FOXD1, EPYC, FFAR2, DDX31, AMMECR1, BICD1, ATP2C1, TRIB2, RNF213, CENPE, TUBG1, KNSTRN, NELFCD, COL7A1, DHX37, ATP11A, PANX1, AURKB, TWSG1, NUP62, SNRPF, PATL1, TGM2, CEBPB, HILPDA, RRP9, PODXL, POGLUT2, NCOA7, C1orf198, TGFBI, GABRP, SOX9, KRT6A, FSCN1, BAIAP2L1, RAB31, STX6, DOK7, CBFB, IGFBP5, TFDP1, FBXO22, HECW2, UTP25, MTHFD2, CLCN5, TUBB, TTL, COL6A3, AJUBA, RANBP1, CDC6, TMEM158, HAUS7, CHRM3, TRIM16, CHN1, GRPEL1, TNFAIP6, PNO1, KCNN4, IFRD2, GALNT6, SMYD3, FIGNL1, TRIB3, CCDC85B, DEPP1, DIAPH3, DNA2, CD46, IL21R, E2F5, GRHL1, TBC1D31, JAK3, PREP, EXOSC2, G6PD, ACSL1, MNAT1, INPP5D, SP6, BIRC5, PML, RFC2, MTAP, RIPK2, KIF20B, SGMS2, CSF3R, DDX54, ADA, SLC16A6, GPT2, DSN1, S100A2, SAPCD2, SGO2, TONSL, SCD, TESC, NEMP1, SMG9, ACLY, RNF114, HOXC6, CPD, RAB36, MANF, C4orf46, CCL20, PBK, DONSON, FJX1, CXCL1, DUSP10, PLAU, SUV39H1, BGN, TROAP, SEMA3F, TRIM7, RAD54B, SRXN1, AQP3, MAD2L1, GPATCH4, GPR180, NUF2, ATAD5, IARS1, NAA10, TNFRSF9, SLC12A8, ATR, PLXNA1, SFTA2, KIF20A, HSPA4L, PSRC1, KAT2A, S100P, DNAJC2, MDM2, PGM2L1, FAM111B, ORC1, COL4A1, TBL3, ELOVL5, ZWILCH, MYBBP1A, FEN1, GRB10, GTF3A, CDH11, SNX5, PGF, KLK10, GALK1, PSAT1, SEC23B, CCNO, FASN, CPXM1, MGAT5, IKZF1, KLK12, MX1, TAF5L, SMOX, PRPF4, TLCD3A, NUTF2P4, IL1RN, WDR43, KRT17, RHBDF2, SH3BP4, PLK4, TRIM59, CDK2, PTRH1, URB1, VMO1, LPCAT2, VARS1, SLAMF8, GJB5, PPRC1, NUP107, UHRF1, GBP5, PCNX2, IRX3, UBE2S, SERPINA1, PLOD1, PHKA1, LPGAT1, PRPS1, CHSY3, MSLN, MUC5AC, HMGCS1, OXTR, GTPBP4, LIF, KLK7, PSMC3IP, CEP89, WDR3, IDE, COL11A1, DCTD, CTSH, NOL6, CENPN, PES1, CENPW, DDX55, CTPS1, YIF1B, ICOS, CA8, APCDD1, SLC7A5, PITPNC1, NHS, GTSE1, EGFL6, RCC1, EVA1A, PSPH, KPNA2, KLK11, SLCO5A1, PACC1, KIFC1, DPEP1, STING1, SLC2A14, FAIM2, KLHL7, NEIL2, CCNA2, RUMY1, CIP2A, TRNP1, RBL1, ACSL4, NOM1, LAPTM4B, SMC4, RRP7A, FANCG, TFF2, CYB5R2, NPRL3, BCAT1, PPP1R14B, NF2, CXCL3, IER3, CDCA5, GRIN2D, LMCD1, SHROOM4, TRMU, BCR, AGTRAP, ANOS1, ADGRE2, SERPINH1, SH2D2A, TMEM165, MCM8, CXCL10, CENPL, MND1, S100A11, HYAL2, COA1, PPAT, NOLC1, CFAP92, PDIA6, GJB3, SLC35E4, CEP78, LDHB, EDAR, KIAA1549, DTL, FDPS, MCFD2, ETV5, SFRP4, DHRS2, GPATCH2, NCAPH, LAIR2, SIGMAR1, F5, RCN1, PTPRG, ATIC, CHTF18, NKD1, MAP3K20, HES4, GLS2, CEP83, SH3RF3, HS2ST1, DHX33, FIRRM, DBF4, ADAM8, HLCS, GART, PAFAH1B3, PTPN11, MYO1B, CDC7, ZNF618, MBTPS2, TNS4, CBX5, EPHB3, SPC24, SHCBP1, PMAIP1, FGFR4, NTMT1, PRIM1, RBPMS, MZT1, HJURP, SPHK1, OLFM4, NONO, OGFOD1, RPGRIP1L, PDPN, ANKS6, TPX2, CENPM, MYCN, FANCA, CADPS, CDKN2A, MELK, IFNG, IFITM1, VWA1, ZWINT, PIMREG, SBSPON, PHF19, DDX21, COL12A1, NEK2, CBX2, WDR5, COL10A1, WDHD1, TTK, IL11, ELK4, TRAF5, CHD7, RHEBL1, MORC4, SIX1, ASB9, DNAJB1, NECTIN4, DDX19A, NCAPG, MYC, C5orf46, CKS1B, AADAT, ZNF239, NMT1, CCDC86, KISS1R, METTL1, SHF, PARP1, MMP12, NAA25, RBCK1, CALU, AEN, SLC16A4, SDF2L1, COLGALT1, CSE1L, ADGRG6, DNMT1, CALR, HEATR1, FOXM1, SORD, CD274, EXOSC8, C5AR1, KNTC1, FIBCD1, CLDN2, MFAP2, DSG3, BUB1B, LOX, DFFB, PIEZO1, PRMT1, UBE2L6, TAP2, RNF183, CMSS1, STMN1, ESPL1, GABPB1, ASF1B, HIP1, MTERF3, UBR1, JPH1, RPS24, PDZD8, ULBP2, CORO1C, SYT11, DLGAP4, PTPN7, FPR1, BYSL, NDE1, PRR11, STIL, SDR16C5, RAD54L, NOP2, INSIG1, MAGOHB, FAM216A, INTS7, CXCL11, LRP8, PFAS, TUBA4A, ASXL1, ARHGAP11A, FBL, LCN2, CD109, PYCR1, PLPP2, PITX1, FBXO11, REEP6, SELL, GRAMD1A, EOMES, CCNB2, COL5A2, SLC29A2, MMP7, MMP9, DPY19L1, RBM28, BHLHE40, DMBT1, MSI2, RASSF10, IFI44L, BCL2A1, GNLY, TRIP13, NT5DC2, HAUS5, RILPL2, SLC2A1, CYP27B1, PUSL1, DCLRE1B, SYNCRIP, RLIG1, POLA2, SIM2, IDO1, TRIM47, IFFO2, ABCC1, TCOF1, MAP4K4, TAP1, SLC35D3, FANCD2, FCN3, LCK, POLR3G, IFI44, HENMT1, ILF3, ADAM19, MOCOS, PLOD3, ATAD2, NID2, CHAF1B, KLHL29, ANLN, LY6D, GALNT2, THY1, TNFSF4, ZDHHC9, HPS3, EZH2, CIMAP1B, PSME4, PTK7, RCL1, FKBP10, HS3ST1, FGGY, SNRPD1, ANXA10, C1orf216, TIMP1, CCNE2, TMPO, RAD51AP1, BRCA2, BST2, CMTM8, EIF3B, PSIP1, ENO1, CXCL16, EHD1, TRIM28, NDUFC2-KCTD14, RPN2, NEK6, MKI67, MCM2, IL1A, CCN4, PPP1R13L, TMC5, FGR, TMEM147, GRAMD2A, PUM3, PCSK9, DRAM1, THBS2, KIAA1549L, FUT1, ECT2, UTP14A, C12orf75, ALG10, CHRNA5, SNRNP48, ABTB3, TAF1A, NMB, PDCD5, BRCA1, WDR35, SDAD1, TBC1D30, NOC3L, CLEC4D, MANEAL, INTS11, EEF1E1, STRIP2, ITGA2, DCBLD1, AXIN2, OIP5, CCDC88A, ASPH, IL23A, CXCL2, DUSP4, KLF7, ASNS, IPO4, PGD, RPAP3, ARHGAP27, OTUB2, CPOX, IKBIP, SMIM13, GPCPD1, CLCN4, MMP13, POLE2, APBB2, CLEC4A, WWC1, PEDS1-UBE2V1, CKAP2L, MME, MMP11, NDC80, PCLAF, MCM4, CCND1, JAG2, IFIT2, SELENOI, NUB1, ACTR3B, HMMR, KIF2C, FUT8, SLC5A1, POLR1B, RFC4, LARGE2, E2F6, IDH2, STK3, LARP6, MET, SLC22A15, CGREF1, PDXK, SRGAP2C, GPR176, REG1A, FDXR, AMPD2, TFR2, PCGF3, DCPS, APOL1, BATF2, PF4, SERPINB4, CFI, BRIP1, SLC9B2, PHACTR1, FRMD5, NOP16, OSBPL3, ANP32A, HYAL3, FAM161A, WDR76, MYBL2, BIK, COL27A1, LRRC15, POLB, NUP155, DUOXA2, FERMT1, ICE2, RNF24, P3H1, LZTS3, RACGAP1, PILRA, SEMG1, AMOTL2, MSTO1, SP5, COL8A1, POLD2, AGO2, CLDN1, NQO2, KIF15, ASPHD1, GLUL, SLC7A1, TGS1, GTF2IRD1, DAPP1, NDC1, CCL3L3, RGS16, MAD2L2, CLEC5A, PSMB9, EXOSC7, PKP1, CDC25C, BMAL2, EPSTI1, FBXO16, RAB15, CDK5, KRT7, PDCD2L, SEC22C, KIF18B, STXBP6, ZC3HAV1, GLS, ALDH4A1, IL27RA, ALOX5, IL24, TREM2, BAMBI, TICRR, MMP3, YARS1, TGDS, DMKN, G3BP1, UBE2H, OAS2, EXOSC4, LMNB2, SMKR1, RPP25, ASCL2, ITGAX, F12, ABCE1, DEPDC1, CENPA, FCGR3B, CENPF, CTHRC1, UBE3C, EFTUD2, GYG2, B3GALT6, TEDC2, BCAS4, PTTG1, PFKP, PARVB, DPCD, ADAMTS9, RRP12, RRS1, POLR3H, ANGPT2, ICAM1, SNRPB, BPTF, WDR4, SRM, SOX1, FPR2, PARPBP, CUL4A, ODC1, CCL24, LRRC34, CDKN3, SMARCA4, DIO2, IL15RA, TPM4, MYEOV, LONP1, CDCA2, SRPX2, LOXL2, CERS6, CPLX1, SRPRB, GMPR, SUV39H2, RRM2, LYPD6B, WDR77, ALYREF, OLR1, TOMM34, RIOX2, RBM33, ACP3, CCDC138, CMTM7, PMCH, CD55, TREM1, PRR7, WARS1, LEMD1, DEF8, NXT1, FCAR, MTHFD1, PUS7, P4HA1, SERPINE2, ABCA12, STIP1, SLC12A2, NUP210, ANKRD37, EIF4EBP1, MROH6, IFT56, EXOSC5, KRT23, UTP15, CFAP263, PHTF1, CCL22, CCNF, CLN6, EPHA2, SQLE, INHBA, CIBAR1, C4BPB, WNT5A, ASPHD2, E2F7, LYN, NUSAP1, ITGB8, LPIN1, SMC2, IBSP, CLIC3, ASS1, PAK6, CCNB1, FXYD5, SSRP1, SF3B3, TPRG1, AREG, PTPN13, CACYBP, GPSM2, IRAK1, MRPS17, GINS1, EDNRA, B9D1, CXCR4, TACSTD2, IFITM2, CELSR1, ARSJ, CAPG, PFKFB3, CCDC74B, ERFE, GMPS, H2AC25, S100A8, IL2RA, ZMYND19, RTL10, DCLRE1A, CEP76, NOP14, PACSIN3, NPHP1, TNFRSF10B, EPHB4, RUVBL2, PGK1, LRRD1, VEGFA, TNFRSF10C, NMD3, COL4A2, ADAMTS12, C1GALT1, PGM3, RFC5, C5orf34, IER5L, CCL7, OAS3, PLA2G3, TRIP6, ANXA9, MASTL, PLPP4, ROBO2, SPIRE1, SNAPC1, SRD5A3, CAMTA1, ACD, GZMH, SLC9A1, NAA15, METTL6, PDE4B, KIF26B, LRRC8E, MORC2, YDJC, CA9, ST3GAL1, TOP2A, GSTP1, ZYX, DCDC2, CD70, PRKDC, CDK1, POLR3K, ETS2, HSP90AA1, EXO1, CTLA4, DLX6, WDR54, MLKL, ANKRD36, LAMP3, EPOP, KLK6, MTFR1, GEMIN4, PHLDA2, PCNA, ADM, DLGAP5, TMEM237, BOK, PHF20L1, ORC6, FABP6, NRP2, IGF2BP3, GEMIN5, SLC35F6, DNAAF4, ANO6, PDP1, PDCD11, PLS3, CCL18, NUP50, DUSP14, CLDN18, STC2, RMI2, PPFIA1, ABHD2, DHCR7, CARS1, SPNS2, RCC2, CCT6A, GDAP1, GMDS, PPM1H, RFT1, NFE2L3, NXF3, POLQ, NFXL1, NKRF, COL5A1, PYCR3, LAMC1, FAP, IRAK2, BMP7, PPIF, PROCR, NME1, TKT, NFKBIZ, IQGAP3, STEAP4, AHCY, SLC39A10, CDH3, MACC1, APOL4, ANXA3, RTKN, PMEPA1, FANCB, DCAF17, AUNIP, NHP2, WDR12, GALNT5, CEP72, MMP10, ESM1, DDIT4, FZD10, TNFSF11, CDCA3, TACC3, SAA2, CFAP97, SKP2, GTF2E2, TTC9, XPO4, FZD3, ENTR1, AP2B1, TRMT6, SULT2B1, SERPINE1, MCM7, FAM81A, QPCT, HCAR3, CLEC4E, NKD2, GRPEL2, NQO1, BLACAT1, INF2, PARP9, EPB41L2, AZGP1, PLK2, POLR1C, IRS1, HDAC8, TGIF2, AGRN, HSD11B1, SELE, GNL3L, CXCL6, GPR84, HK3, TTI1, SLC38A10, SERPINB5, TMEM74B, SOX4, SPRR3, HACD3, ERCC6L, IFI6, XPOT, AP1S3, CSF2, TDO2, KDELR3, TMEM132A, NCAPD3, PTK2, TIGD2, TRIM72, SLC7A11, CYP4X1, SLC9A7, PHLDA1, ETV4, BFSP1, CENPI, AQP9, ENO2, NPM1, PKM, CELSR3, NMU, CKS2, ZNF280C, DDX56, DHRS13, SACK1D, GRHL3, SOCS3, KYNU, AURKA, UBE2C, SERPINB2, POP1, SLFN5, NAT10, PSMB2, DBF4B, PVR, PAICS, DKK1, ZRANB3, CNOT9, KIF21B, UROS, ZNF593, CCL4, TMEM201, IFIT3, PAX9, S100A9, TOP1MT, EFCAB11, UBFD1, TNFRSF12A, OSM, CNN2, RNASEH2A, DYNC2I2, SNX10, UTP4, PTGS2, DNAH2, PAK2, SUCNR1, EIF5A, IGFL2, CALCRL, BCCIP, METTL26, MSX2, GUF1, CDC23, CCNE1, STXBP1, GNA15, SINHCAF, TRIM29, CXCL9, PIWIL1, LMBR1, TDP1, PKP4, MTFR2, SLC2A3, MSX1, CKAP5, SLC3A2, SFXN3, LY6E, CLPB, PPBP, CDCA7, TFAP2A, USP18, S100A12, ZC3H8, GPX2, MRGBP, HAUS6, LPCAT1, GINS2, TMEM33, CD44, SLC11A1, S100A6, CXCL5, COMT, GFUS, ME1, SKAP1, MTRF1, UBA6, REG1B, FAM241B, CGAS, CST1, DUSP2, PPA1, RFWD3, LMNB1, MEGF6, ERP27, WDR90, ALKBH2, LYSMD2, DUOX2, CD276, MCEMP1, MMP8, AP1S1, RAB8B, MMP14, NOP58, PRC1, FAM167A, PDZK1IP1, PARP14, PRRX1, SKA1, VRK2, SLCO1B3, SPRR1A, NCAPG2, SACK1H, TYMP, MRPL17, FSBP, ETV7, LYAR, CCL26, GCFC2, CDC25B, PHGDH, KNL1, CDK4, MAP3K8, COL1A2, KIF11, SLC39A6, KCNH8, TFAP2C, MTMR1, CFB, URB2, PROX1, MCM6, KRT18, KICS2, PRMT3, POLR1G, SERPINB8, BLM, NUP98, WNT2, KPNA1, REG4, LIPG, CDR2L, UBD, UNC5CL, CKAP2, HOMER1, GZMB, PLEK, BID, NUP58, TCN1, TBXAS1, ADAMTS2, SH3PXD2B, IFI30, FBXO6, NUDT5, SLC52A2, ANKRD22, PROK2, COMP, ZNF697, CENPK, KIF18A, COL5A3, LGR5, CD47, PPP2R2C, UBE2T, MYDGF, CCDC18, UBAP2L, RNFT2, SAR1A, DIAPH1, CBX4, JADE3, LZTS1, LILRA5, PPIL1, HAUS3, CHI3L1, LDLR, NLE1, PUS1, RDH11, PPFIBP1, MCM3, DTYMK, FKBP4, REG3A, ITGA6, IFITM3, CD82, AGPAT4, DNAJC9, UBR4, TIMELESS, CDT1, NEBL, DENR, GOLT1B, RAN, NCLN, CSNK1E, TMEM231, LAS1L, HS3ST3A1, CNTLN, ZGRF1, LTAP1, SKIL, IL33, CORIN, ST6GALNAC5, MMP1, NOS2, OBSCN, DNAH14, ERO1A, TSR1, ADAM12, CMTM2, MCCC2, FXN, H2AC19, CTSV, DCUN1D5, DNAAF5, RFC3, RASAL2, SLC25A37, RRM1, AGT, ODAM, LILRB4, XKRX, LIG1, MCUB, RDH10, CLSPN, BTF3L4, NPM3, SAP30, TNFSF9, PLAAT3, LCP2, BORA, CDCP1, ADAM9, EIF2S2, TRAP1, PSME3, TSPAN5, SLC5A6, RAD18, DNAJC10, ENAH, GJB6, KLHL35, NOX4, NSDHL, GINS4, SAA2-SAA4, PNPT1, QTGAL, CHEK1, NPC1, CENPU, KIF23, CTTN, IL1B, E2F8, GCAT, ONECUT2, ZBED2, TNFRSF11B, ASAP1, FOSL1, C8orf76, FANCM, NOB1, DKK4, ABLIM2, SLC22A3, F2RL2, TMEM97, DKK3, HS6ST2, GAD1, CHTOP, MELTF, KLK8, PTP4A3, SULF1, CHEK2, SLC7A6, TNNI3, CENPH, CSTF1, HASPIN, TTC39C, ZFP69B, PDIA4, LGR6, PLAUR, MIF, RPP40, TIFA, IL4I1, IL20RA, SLCO4A1, MATCAP2, RAD51, SHOX2, PCDH17, G0S2, THEM6, KCNE3, TRIM11, HES6, TLR2, SPC25, TMEM161A, CBR3, ZNF367, ARMC9, ASPM, CAMSAP1, SIX4, DESI1, CBX3, VSIG1, EPHB2, PNMA2, GDF15, THADA, IL6, SPARC, TMED3, FTSJ1, FOXQ1, LEF1, KRT6B, HMGA1, TMEM9, SHMT2, CEMIP, CEP55, VSNL1, CD80, ZIC2, CDC45, HSP90AB1, DSC3, CCDC71L, FARSA, NUP62CL, GINS3, GLMN, ESCO2, RANGAP1, TBX3, ENC1, SPDL1, IL1RAP, GBP4, CCDC150, SLC28A3, DDI2, FGF20, ANP32E, COL1A1, CXCR2, SLC6A6, CDCA4, CDC25A, C2, NTAQ1, KRT80, KCNJ15, ATP6V1E2, LDLRAD3, DACH1, DEPDC1B, BUB1, SLC11A2, STAT1, MCM5, SCARB1, TXLNG, PPIB, NAMPT, PGAM5, PNPO, COL18A1, PAQR4, HELLS, SEH1L, RAE1, SLC6A14, TIMM50, LYZ, HKDC1, NUP205, CHST11, SNRPA, MSMO1, TRIM27, MSANTD3, RPL22L1, HELZ2, CCT7, HSPH1, PPAN-P2RY11, WDR72, CDCA8, DHFR, MFSD12, MYRF, EIF5A2, DHODH, NOL3, NBN, BAG4, TNFSF15, TNNT1, RUVBL1, POP7, ARG2, POC1A, ZNF511, C2CD4A, MNS1, BACE2, NANP, CCT2, LAMC2, TEX10, HSPD1, TEX30, TMPRSS3, DTD1, NLRC5, EPHX4, GPX8, ITPRIP, SLC4A11, GPI, SLC27A5, HAUS2, NUP35, ELAVL1, SGCB, TNFRSF10A, MRPS12, SPAG5, STC1, HSPA6, PARP8, LILRA3, SACS, ERI1, UBQLN1, TSEN15, DSCC1, IRX5, ZMYM4, KIF14, CCT5, RSRC1, SLC25A15, PLEKHS1, TK1, PLA1A, HOXB8, WFS1, CAD, UGGT2, TIPIN, SHH, PALD1, SNTB1, TMEM41A, OLFML2B, PRMT5, TXNDC9, ANXA1, ACTR5, DGKZ, PRDX4, ACP1, CDC20
